Source: Rummagene, which extracts columns of genes from supplementary tables. Genes are given as human symbols even where the study used another organism, and not in the table's order.

Genes (2353): SPNS2 GRID2 NBPF8 ATP5F1A TNIK CASP8AP2 TANGO2 ARFGEF3 ABHD2 EMSY GMPR2 AKAP6 ANXA11 WASHC2C SPG7 ELF2 AGBL5 CNTN2 CTTN HIGD1A PDS5A ANKRD36B ANKS1B ARHGDIG SYNE2 RRAGD UNC13C BNIP3L ODF2L KLHL12 SULT1A3 CLCC1 DGCR8 SAMD4A RNF141 CREBZF ARLN WASF3 EIF4E1B AK4 ZMYM4 ZMYND8 HSPH1 PCDHA7 IRGQ KCND2 C5orf22 GLG1 FAM133B CDH2 GLS CHMP4A MFSD6 KLC1 CLASP2 LDLRAD4 PCDHA10 DMXL2 ARB2A BMP2K REV1 FBXO3 PHC1 FAM13C SERINC1 ATOSA VKORC1L1 C19orf25 DLGAP1 R3HDM1 RAC3 PUM3 PEX6 RAB1A SFI1 GMFB NEBL RTN4R DOK6 SPDYE1 SMAP2 SPTBN1 CASKIN1 ITPK1 GABRA4 PRKRA FAM110B ABCC5 PTCD3 NUP98 AP4B1 PLXNB1 ADGRV1 DPH7 MAEA RABL2B FASTK DENND1A ZNF365 SLC16A9 GPC1 CHD5 RAB11A HRH3 SLC9B1 CAMSAP1 SMAD3 KHDC1 DAZAP1 TM2D3 CNBP KIF21A FGFR3 LIN7C IGF2R CLDN12 HGSNAT BZW1 CRCP ITSN1 CYFIP1 SNCB ACTA2 BRD3 CEP350 PRXL2A MYH14 SERHL2 ERBB4 FCHO2 ANKRD18A MTDH PCCB CLHC1 NCR3LG1 RAVER2 FAHD2A TSPYL1 ZNF33B ZDHHC2 DONSON RBL2 ZNF100 PCBP2 PROSER1 BMS1 KCNH7 HNRNPC SEMA6D SLC44A1 FBXO21 UBR5 ATRNL1 ZNF468 SERF2 PAQR3 SMG1 GABRB2 FAM184B PAPSS1 MKRN1 XPNPEP3 WNK2 UBC RTN3 ZNF20 COIL SIRPA BRD9 APC MZT1 RAPH1 HOMER2 MPHOSPH8 EIF4A1 ZNF140 WDFY3 UGT8 TMEM181 GATAD2B OTUD3 UNC79 TRA2A THOC7 LRRC24 ZFPM2 CGGBP1 PPP1R9A BDH1 RPL32 CEP170B PPID TAS2R14 IRF6 RANBP3 ZNF440 PGAP6 KCTD7 WSB2 CFLAR ACOT2 NUP205 KIAA1549L ETS2 PFKL KCNIP1 TTC3 TOLLIP KPNA1 THAP12 TOP6BL ERCC3 BTBD9 FRG1 KCNK1 SF3A3 TSPAN3 CBX7 PGM2L1 SPCS3 ANK1 NPIPB4 TIA1 RRP7A UBXN7 ABHD12 ZNF337 ATP8A1 PPP3R1 HAPSTR1 DNAJB14 MXRA7 RAB18 ANKRD28 PCDHA3 RNF114 FNBP1 TACC1 FAXC CCDC122 NEMF NEDD8-MDP1 NPIPA5 TCP11L1 C1QL3 MFN1 FMN2 AKAP12 PDPK1 ZNF480 ZNF326 GCSH SURF1 NSUN5 PCDH1 ATP1A2 RESF1 RGS7BP ATXN7L3B ZSCAN30 LSM12 INTS4 SPIN1 APP ALDH6A1 RETREG2 PPME1 GDI2 MICB TMEM9 NOVA1 CREBBP ATP6V1C1 SOCS5 THRAP3 RNF103 KIAA0513 RALBP1 C1D RIMS2 CDK11B ITGB6 PCDHA6 TUBGCP3 MTUS1 RUNX1T1 KIF5C SEZ6L2 BCL2L13 CCDC92 QRICH2 RBM15 CALM2 HERC1 APPL2 MYO5A UBE2H TMEM230 CD47 NFIC SLC4A4 RNASEK FBXL4 LRRC49 TAOK1 SESN3 FAT3 WARS1 CDK11A SGCB EPHA4 PCDHGA1 SORT1 CTSZ GFPT1 ANP32E NKIRAS1 CYLD GOLGA8B POU3F3 PDE10A CCDC126 CD68 NPIPB5 DLST COA7 SLC30A6 FRA10AC1 FAM153A SRSF2 ABR TNRC6B CADM3 TNPO2 KIAA2013 MICAL3 GTPBP6 TMEM179 CDC16 GFOD1 CFAP54 ZNF28 PTK2B CSNK2A3 ZNF419 FCF1 PSPH SNX1 PDE4B YPEL5 METTL2B RSL24D1 MARCKS HADHB OSGEPL1 MED28 NR3C1 SETD6 GRIA4 TIMM23B TSGA10 ZNF114 PALM RARS2 THRA PTPRS SMAD2 SETD2 TMX4 UHRF2 TPPP SPATA22 ELF1 CDC42BPA N4BP2L2 UPF3A ANAPC16 LIMCH1 ATXN2 OPA1 SELENOT WSB1 PLGLB1 DMAC1 NTM CEND1 BICD1 SRP19 EML1 CPEB3 SDCCAG8 FBXO7 DAPK1 ZNF704 NNT PPP4R2 NPTX1 RNF103-CHMP3 P3H3 OTUD4 STXBP1 UNC80 NBPF10 MTSS2 SARM1 USP33 CRYM MBTD1 VPS53 DGCR2 CCDC146 CLIP2 PHKG2 CHL1 CAP1 TNPO1 EEF1D MYO6 CNTN4 OPCML CYRIB TJP1 WAC SFXN1 UBQLN1 MAPRE1 GPAT4 TOMM40 GID8 MYO1D JMJD7-PLA2G4B DHX29 APMAP CPEB4 ZNF823 USP46 ZNF280D HDGFL3 NBEA ZNF592 C2CD3 KCNB1 VPS13A ZNF420 NDEL1 NRAS GRAMD1B KPNA3 STK39 PITRM1 GCA CCDC144A RALGAPA1 P4HA3 TMEM248 ATXN7L3 SLC39A5 SOBP PTPRN2 MORF4L1 ARMC8 RTN1 GCAT SUMO3 PRODH TCF4 NFIX DMTF1 EPB41L1 CCAR1 LRP1B PHTF1 CAB39 KLHDC2 PPM1B FAM91A1 PIGX CADPS DDX17 PSPN SCN1B CHD2 U2SURP FCHSD2 LGR4 IFT80 TUBB3 HERPUD2 PZP ZC3H3 PILRB ATP9A REEP5 VWC2 ZSWIM6 TAPBP E2F6 RGL4 TRIM61 RTL6 COMMD4 PABPC4 ZCCHC7 ZNF814 RAP1GAP2 HNRNPUL1 SYT1 LZTS3 ZMIZ2 PDE5A DNAAF9 ZNF708 UBLCP1 MRPS30 GPX4 RABEP1 LRRK2 SLC24A1 MIPOL1 C9orf78 LONRF2 BOK CIT TRAPPC11 PTPRF ACTB RYBP DNTTIP2 AKAP17A SUMF1 ENTPD1 NRSN1 GNAQ CHURC1 TANC1 ZNF37A CTDSPL ZNF746 MTCL2 ELP2 CWF19L1 GGA2 CHMP3 TMEM132B SELENOH FN3KRP MATR3 COBL PAK1 SMARCA4 PATJ CCDC47 NCOA6 GLCE SULT4A1 CNTN3 CDON TAF2 ZNF107 GNA12 TEX22 RAD51 REV3L TLCD4 CROCC CRLF3 ATP5IF1 NFIB ABCA5 RAB6A ECHDC2 ATP5MC1 OLFM1 ZNF585B FAHD2B RABGEF1 PCDHGB3 ZNF91 NOMO1 BTF3L4 TRAK1 PPIA LZIC KRABD2 KAT2A SPTB RANGAP1 DHFR NRCAM TTC17 STAU2 CAMK2D SLC46A1 MCTP1 PAK6 PPP1R12A BOD1L1 PRKCI HOOK3 ROCK1 DDI2 COX18 PPP1R11 LSAMP ADAM11 SEC24A NRDC NECAP1 MAP6D1 ADGRB3 CTNNA3 AP1S1 SERPINI1 TULP4 NHERF1 SYNDIG1 CORO1C NPIPA1 CRYL1 LTAP1 NCS1 IGFBP7 SWAP70 MGLL KCNAB1 SHROOM3 STXBP5L MRPL54 KIAA1328 MCFD2 STIM1 PLEKHH1 MRAS GTF2F1 PPP3CA CPOX SLC35E2B PARP11 CSNK1A1 RPS23 SGSM2 SPEN MYO10 TMCO1 RBL1 XRN1 SLC25A3 ATF7 RBBP6 RYK ANO8 LRP6 RAB11FIP3 COQ8A FBXO11 RINL NKAIN2 SERF1B CELSR2 LASP1NB PTPA REST CARD19 CKMT1B WDSUB1 PEDS1 TUBGCP2 SORBS2 CDR2 STX1B RASA2 PNMA2 DBNL GSTM5 TVP23B ANK2 PICALM RICTOR RABL2A FXYD6-FXYD2 CDS2 SNRPD3 MAP4 LYNX1 ZFAND5 PTOV1 FBXO34 ZBTB2 JMY KCTD17 ETNK1 NRXN2 AP1B1 CERS4 CCZ1 KCNK12 RBM4B SRCAP POLR2J2 SLC7A1 CIC CASD1 PDE1B PDPR ZNF609 RCC1 SPAG9 PPHLN1 LAMTOR3 GSK3B PSPC1 UBE3A ANK3 DDX19A CADM2 CCSER1 MYORG TK2 POLR2J NEIL1 CALN1 NFE2L3 NUS1 CPSF6 TIMM13 CERK SAMHD1 SSU72 GPATCH2L TMEM223 ZBED11 PPWD1 ARNT2 SNX17 GPI RPL7L1 PHAX METTL2A SPATA31G1 ZNF493 UNC5A HSD17B1 SUZ12 LCOR TERF1 JMJD7 TAGLN2 DICER1 BIN1 RBM33 TBL1XR1 GCC2 MRPS10 KCTD18 PAX6 TUBG1 TMX2 PKD1 ZC3H14 IFIT3 PRKRIP1 NPEPPS NBPF9 CSMD1 HMGN2 PPP1R3E STIMATE-MUSTN1 ISOC2 GATD3 IDH3A PPIP5K2 ZFP14 ETV1 ZNF776 ZNF439 PRPF19 INO80E ZNF736 TMOD2 FOXO3 ZNF543 ESYT2 KDM4C MAP7 CXXC5 CFAP126 SIK3 AJAP1 INTS3 RYR3 GABBR2 PTPRZ1 HDGF CELF2 ARF6 YARS2 ZNF701 ZNF780A AP5B1 PCDHA9 CKAP5 ZNF845 PSAP AACS ZFR ENPP5 RIF1 WDR11 CDH12 ZNF772 MTCL3 DDAH1 ALG10B SUN2 KIF1B HTT TOMM20 RABL6 RBAK RXRB PHF20L1 FBXL16 ARIH2 FKBP1A QKI DNM1L DCUN1D1 OGFR VOPP1 CTNNAL1 ZNF891 UBAC2 AP3S1 SLC15A2 YPEL4 ZNF207 SLC35E1 TOR1B WHAMM APC2 GARNL3 CEP97 LRRC8B NCAM2 ATP8A2 TPRG1L SFXN5 NOL7 SFPQ HIRA PTPRK CA10 TRIM9 SURF4 C11orf65 PPP2R2C HNRNPU COPA SHISA9 MGAT5 TMPO SPATA7 PTPRE HIVEP2 RAB11FIP5 AHI1 SNPH ZNF273 NTRK3 TCEA1 DNAJC6 SPHKAP TENM3 HSPA8 UBE2R2 BACC1 TMED7-TICAM2 HIRIP3 ABCC9 HLA-E RGS11 MAP9 UGCG ZNF518A SCD5 ARVCF FUT2 PARP8 SVOP NDST1 PCDHA2 DFFA ACTR3B HDAC5 ZNF557 EXOSC3 MTMR10 CDIP1 RBFOX2 RAB15 PACS2 YES1 ZNF710 RASGRP1 ATMIN ANKRD12 BASP1 ANXA2 FRK LONP2 DNAJC16 XPOT RBFOX1 UNC5C DYNC1I1 TVP23C-CDRT4 ETFB TIMM29 DCUN1D2 PGM5 DNM3 PTPRD HSP90AA1 TPD52L2 SETD9 CAMK2A SPTLC1 RPH3A ALAD TXNDC12 RBM6 PPP6R1 ARHGEF3 TATDN3 SGO2 RPL37 ANKRD36C TSPOAP1 RAB37 ZNF587B LRRC41 CDC42BPB ADARB1 PHYHIPL PRRC2B RAPGEF5 ZNF506 MCRIP1 MTCH2 NBPF1 TMCC1 SYNE1 RSL1D1 GSR JADE1 CHMP2A CHN2 TNFRSF21 PLEKHG1 KRR1 WSCD1 NUAK1 TSC22D4 ATG10 PI4K2B SORBS1 RBM14 CACNA2D3 NUCKS1 ZNF83 ZIM2 AGAP4 PSMG4 GABBR1 ANP32A CELF4 ZBTB20 SH3GL2 TRMT10B SLC6A7 GOLGA3 WDR33 ZNF254 ZNF638 TMEM132A NUP62 IPCEF1 SOD2 C3orf49 TYW1 PRUNE2 TMT1A USP12 COQ7 SEC16A CHFR MTA3 PARD6B NIPSNAP3A UBE2Z GIPC2 CAND1 YBEY GLUL EDIL3 POLR2A MRPS16 PIGH PRNP KIF1A PCDHA5 RAE1 MCM4 SLC25A11 ADCY2 ZMAT3 CNNM1 ANKRD10 ATG16L2 NCOA1 KIDINS220 CEP72 NME9 NUP88 HEXIM1 RCBTB1 MOBP MICU1 RAB14 ASPHD2 ANKRD36 MYT1L RAB10 KCNIP2 WSCD2 BRWD1 GPATCH8 L3MBTL2 PCLO CALU ACP1 NCAM1 EPN2 MAGI1 CCDC6 PGAM5 TM6SF1 POM121C NMD3 ANKRD50 PPP2R2A TGOLN2 ZNF532 NPAP1 PPP4R3B RING1 RASSF4 CBS ADGRL3 RRAS2 FBXO15 NTAN1 TMEM106B XKR8 SDHA PPFIA2 NPIPB3 RPS3A KIF5A MTCL1 ZNF578 TSPAN9 CMSS1 HCRTR1 FMO5 ZNF577 ATL3 EPRS1 CXCL9 ALMS1 YIPF4 TUBB2A ZFAT STUM TBC1D5 MAFG CCDC183 HDAC3 GDF11 COG8 LARS1 TUT4 BBOF1 USP6 HDDC2 RAD1 ADAM10 EEF2K NEDD8 ACTR1A POFUT3 ATXN3 CPD BAZ1B NSRP1 PIP4K2B PCDHGB1 STK35 ZNF586 PTPN4 ASAP1 CNN3 ANKAR CBX5 EXOC6B C3orf62 WARS2 C12orf76 PCDHGA5 PTMA FGF12 PKNOX1 ALS2 HECW1 RNF152 SATB1 RBM8A MYLK SPRED1 TMTC4 UQCRB TMEM163 IFT122 SLAIN2 PABPN1 HECTD2 MIMS2 CYCS FAM219A TBCB FAN1 ADNP PKMYT1 ZNF44 TMEM128 MLLT3 PCDHGA4 MZT2A PCDHA11 SND1 SFMBT2 ARPC5 MYH10 RALYL RB1CC1 GPBP1 BIRC6 TASOR2 PPP1R16B SAMD12 SKI PLXNA4 ICE1 RASA4B CCDC66 SETMAR H2BC18 ROBO2 CNPPD1 POM121 ETFA GOLM2 TM9SF1 ZSCAN32 ERC1 WWOX RPL15 PDXDC1 ACOT11 ZDHHC11B DAAM2 TOB2 PSMD4 GPLD1 ZFP36L1 KIAA1143 PLEKHA5 ZNF286A HNRNPA3 H2AC6 DPY19L4 ATP6V1A MXD1 GALNT2 RPS29 UBE2E2 PADI2 RHOT1 JARID2 ZNF681 CPLANE1 HYDIN ADCY3 ARPP21 CHORDC1 CTNND2 RWDD4 ANKRD6 KHNYN STYXL1 ABAT EML5 ADD2 TBCCD1 ZNF43 SHISA4 KCNJ9 PCDHGB4 ABCF2 CTNND1 TMEM167A ZNG1E KIF3C KCNQ2 NDUFAF4 STAG3 MFN2 VPS41 LRRTM3 STRC POU6F1 MDM4 SNRNP200 PLCB1 TVP23C TMEM186 KCNIP4 TADA2A CCNI2 DTNA RAB3GAP2 ST3GAL2 PPP2R2B ZNF443 MGAT4A PHRF1 PCDHGA2 TTC28 CCDC136 NPLOC4 DOCK3 ATP2C1 ZNF433 SNURF INPP5E COL5A3 PTPN18 ZNF322 DCAF11 KANSL1 GOLM1 CCNK TRIB2 SAR1A PJA2 RSRC2 SNX22 LRRC37A2 ZNF773 MBNL2 PLCL1 BIVM ZNF106 ADAR ZNF718 AIDA KSR1 ITSN2 CBX6 TMEM59L SMYD3 LSS APBA2 DMXL1 SASH1 GNG10 RAP2A ERVW-1 PHF10 DCAF8 VWA5B2 PEG3 RIMS3 PFN4 PDCD7 GNPDA1 PSMD5 TCERG1 GCFC2 CIPC ASTN2 PAQR6 CUL7 HMGA1 PIK3R3 ENTPD6 HEATR5A ZNF121 ZXDC SEZ6L PRDM4 ABI1 NSMCE4A NDUFA10 SERINC4 MAP3K7 FAM135A DUSP8 CLOCK BPTF PDE4DIP ATG7 BLTP2 MROH7 PPM1F NBPF15 HEY1 ATP6V0A1 RAB31 SMARCA2 ZNF783 PITPNM3 NTRK2 CRHR1 UPK3B ADGRG1 HP1BP3 CD226 EPHB1 TLN2 WTAP RAB11FIP4 RGL1 FAM228B KAZN AQP4 UFD1 BBS7 PARP1 KCNJ3 UBE2K SRGAP2 TAS2R19 RIMKLA WDR7 ZSCAN18 PCDHA1 RFK APEH SON GPHN ASCC3 ZBTB47 HACE1 SBF1 FBXO17 CSMD3 PLXNB2 BACE1 ACOT13 ZNF397 CYFIP2 DPY19L1 STRAP MICOS10-NBL1 RAMAC EIF2B5 KCTD9 PGD MTPAP IPO7 PRPF40A PSMD12 SLC36A1 ACBD7 CLIP1 CENPK ZNF507 PBX1 FAM220A FRYL EZH1 WBP4 PIP5K1A IPPK SLC1A2 ABCF1 MNAT1 AGGF1 IQSEC3 SMC5 TBC1D7 NBPF12 MAPRE3 DYNC2LI1 PMP2 DNAJC25 PVRIG RPS16 IRF2BPL BMPR2 LRRC37A3 PHC3 GPR135 CBFA2T2 ACAP2 CTNNA2 PIP4K2A PTER IQSEC1 C11orf87 AKR7L PDXK PRSS51 DCTN4 NDFIP1 SYNM COA8 EXOC3 OLFM3 CSNK1G3 IFRD1 DDRGK1 HPCAL4 EEF1G CAND2 DCTD SLC2A11 TSC22D1 C2orf42 MIX23 PABPC1 KIF3A LRRC4C NDRG4 ATP6V0E2 CAST PCDHA4 TARDBP RANBP9 PARM1 TLDC2 NUDC MON2 NUP153 GNPNAT1 NUDT16 RNF115 ARMH4 VHL BTBD3 CFAP141 USP4 B3GAT1 RANBP17 KPNB1 CALM3 ATM AAMDC MAP4K5 SNX5 ZNF445 PER3 ZNF875 REEP1 PIK3CB CDH10 NPC1 FAM185A USP5 SCN3A CCDC7 RECQL PCMTD2 ZNF737 AKT3 SNRPN WIPI1 RPP14 MAPK1 SPOCK1 PRDX6 CLSTN2 TMED4 HOMEZ SESN1 TSPAN5 KCNQ1 ETF1 HECA THY1 VPS13B PCDHGA7 RALB WDR20 STX6 PHF14 APOL4 ITGB8 DMGDH RGPD6 CCND2 ZNF655 FBRSL1 WDR1 SPATS2L ADAM23 EXOC1 ZNF786 ZNG1B ENSA TSPAN31 MDGA1 MIGA1 CISD2 STAT5A PRICKLE1 TICAM2 H2AZ2 TAF1D CELF1 CATSPER2 TSPAN13 HES1 GPM6A FMNL2 OPRM1 LARGE1 FSTL5 WDR17 CEP78 AKNAD1 VAT1L CABP1 WWC1 NPIPA8 TNFAIP1 SGTB UBE2V1 CPNE3 MAN1A2 AFF3 TEAD1 RAB3IP SPARCL1 SLC35F5 RBFOX3 HMBOX1 FAM120A BTRC RGS7 TLK2 FDX1 NPB TMEM231 PTK2 ARHGAP27 ORC6 CPE GSTM3 ANKH UBXN2B FBXL2 BAG4 CD59 H1-4 HLF CLSTN1 BCR RASGEF1C CKS1B BAZ2B IARS1 IL4I1 SEMA4D SNAPC3 PCDHGA3 ERI2 ATP5MK ADD3 SLC45A4 PTGR1 NLGN1 RUNDC3A CLK3 NIPA1 PPP1R14B LUC7L3 NUTM2D PCM1 HDLBP AK5 UBASH3B AHCYL2 PPIE DNM1 ACSL6 PRRC2C MRPL48 SMIM14 ZNF709 RBM4 PPP1R1A ZNF324B AFTPH NRXN3 PMS2 BCL2L2-PABPN1 GBP5 TMEM45A POLR2J3 OSBPL8 TENM4 CEP57 ZNF585A INPP4A PHF21A PIK3R1 OGA YWHAE C1orf146 PDIA3 ASPH C6orf89 PHACTR4 REPS1 ZNF248 ATP9B RNF216 PINK1 CRY2 FSD1L NFIA GTPBP1 KNDC1 GFOD2 PTEN RBM26 TOM1L2 SETD5 CES2 RNF213 ETFRF1 ANKRD18B ARF3 VPS13C DIP2C NDUFC2 DNAL4 PPP3CC NMNAT1 DSEL EXOG ARHGEF11 SYNJ1 HSPA4L SACS CRTC1 SCLT1 SIN3B SSR1 LNPK COPS2 ZNF483 PHIP PSMB2 ZNF471 ZNF664 ACOX1 SP1 LUC7L2 COMT AHCTF1 YY1AP1 PLA2G4B AGPAT1 FAM168A FN3K MTA1 PLEKHM1 SYNPR MICAL2 PAQR4 GTF2H2C KCNH1 CKMT1A COPE DGCR6 SMUG1 NXPE3 OVOL2 GSN MARK4 FAM90A1 PARP6 RYR2 SRP9 PLEC ZNF536 SOS2 SH3PXD2A TRUB2 STARD5 JMJD1C NDUFC2-KCTD14 H4C12 ZNF320 MRPS22 PCDHGB2 ADCYAP1R1 CEP68 AREL1 GRIN2A PHACTR3 NFX1 SKP1 RNF4 SLC23A2 HRNR NSL1 GABRB1 DGKD RNF123 CHPT1 WFS1 MCU RO60 CADPS2 GRK4 EXOSC6 NPTXR CAMK2B EIF4G2 ABLIM1 DYNC2H1 EIF4E SELENOI ABHD17A NPIPA7 GRIA2 BTBD8 GTF2A1 METTL6 CACNA1D PAPOLA MKNK2 C8orf33 KRAS RSKR CCPG1 DPP10 RBM14-RBM4 ZCCHC2 AASDHPPT ZBTB38 PRKCB MCF2L NFASC S100B DENND5B KCNN2 FGFR1 NEDD4L FAM86B1 HLA-B DCAF10 MRPL19 WBP2NL HS6ST1 MED13L ZNF544 APPBP2 ZDHHC21 CTNNBIP1 SARNP ULK1 KIAA1958 SSR3 ZNF529 AGO4 PKD2 ZNF706 PA2G4 WDR6 MACF1 HLA-F ANKRD30BL MAGI2 SLC24A2 SGCE ZNF253 STOML1 PEF1 SDC2 CERS6 SYNGR1 POLR2D UBE2D3 KBTBD6 MTURN NDUFB5 PGPEP1 CIBAR2 DSE ZNF17 ZNF33A MOAP1 CCZ1B ACACA ZC3H6 STAMBPL1 SMARCA5 NUP50 NAXD FAM107A TRIO FMC1-LUC7L2 MANEAL BBS2 SHANK3 SENP6 MIGA2 PPFIA4 BMP8B CALM1 FAABTP PHF3 PTP4A2 LPXN FKBP3 MAPK10 COLGALT2 ABI2 DENND4A R3HDM2 TNR ZKSCAN1 SCAMP5 OSTC VPS4A DGKH DAGLB KLHL3 LYRM9 PRR4 SIMC1 BROX ZNRF2 BCAN LUC7L MYO3B FER CAMKK1 ZNF519 FUT1 DDX1 SYT2 CSNK2A1 TANC2 POLR1E FBXL18 MAPT ZNF135 HYAL1 DESI1 CIAPIN1 ESR2 ZFYVE28 POMZP3 SLC25A51 MDH2 SMG5 HIPK3 DUSP3 BLTP1 VMA12 MAPKBP1 LRRC37B NBPF11 OSGEP STYX DNAJC5 LIFR CARS1 OBSCN MIER3 ZNF573 FNTA ARSG FTL GABRA2 MZT2B SNAP25 SPPL3 SLC60A1 XPO4 COQ10B ZNF141 TBK1 GIGYF2 ATP2B1 GOLGA8A MAP1B GNB4 CLP1 RBM19 CCSER2 ANKRD17 CHRNE GSE1 DAPK3 GOLGA8S DPP6 UBXN6 SUDS3 GRIK2 ZNF92 ST8SIA5 PCDHGA6 ZBTB44 MPRIP TMED7 MYO18A ZNF148 USP15 MAT2A UQCRC2 TRMT5 ZBTB11 SEL1L FSIP2 SAMM50 SETD3 BLCAP ZNF789 NF1 STK33 HMGCS1 USP34 ARL4A LMAN1 RORA NSD3 STXBP5 PAG1 PRKAR1B LRP11 RASA1 TMED10 WASL RERE EIF4B ARL17A SNX19 AMZ1 ZBTB10 CLSTN3 HPS4 RGPD1 SEC31A OGDH CCDC88A SEPHS1 TXNDC11 RAB33B AXDND1 GTPBP10 ST7 MXI1 FXYD6 TRPM7 PRDX3 STIMATE ACTN1 CDK8 SRRM4 TIAM1 ATP2B4 STRBP SEC22B SLC39A7 PNISR SCGB2B2 ABCA2 PRKAR2B ATP5MC3 ZDHHC11 HAVCR2 EIF4EBP2 SMAD9 CCNI SMPD4 RCC2 C9orf72 ID4 SNN GIN1 NEK4 OPTN ZNF292 CACNA1A IFT88 PBXIP1 SRGAP2C DCUN1D3 PGAP1 GATC ZNF417 GALNT18 FBXO31 CACNB2 ANKRD40 RGPD5 TXNRD1 RBM5 GRIN2B GOSR1 SPRY2 RPL24 YTHDF3 BCL2L14 PEDS1-UBE2V1 ZNF181 CACNB4 TTLL7 UBE2M BLZF1 TCAF1 INTS1 BCKDK ZNF219 FLNB PLEKHM3 MORC3 C22orf39 UFM1 ZNF528 RBM39 SCG3 GRK3 SLC9A4 PKP4 NIPSNAP1 ZYG11B LYRM7 CWC27 CELF5 ARHGEF7 TMEFF2 ADAMTSL3 CABIN1 TRMT9B THOC5 ARHGAP21 CHURC1-FNTB KANSL1L ARHGEF12 STOX2 MRPL38 KLC4 FSCN1 DIPK2A BCL2L2 RNF138 UBE2D2 AGPAT4 EYS WNK1 RNF146 CENATAC SCARB1 MRPL50 CACNA1E FLCN VTN EPS15 NBL1 PDE1A XKR6 SGIP1 DGKG ZNF587 DNAJA1 TMBIM4 PDE3B ADGRL1 PDAP1 ACAP3 LRRC37A SPMIP2 MKLN1 PYROXD1 DNAJC9 MSTO1 PRKAR1A NBPF3 VEZF1 HNRNPL LMTK2 PPM1A ETAA1 HYCC2 FZD3 IFNAR1 CAMTA1 SLC35A3 SRSF6 CACNA1B SYNC FAM120B NCOR1 DLG2 MTRFR NEGR1 SNRNP27 FAHD1 HECTD1 FAM193B CLASP1 FARS2 COG3 HNRNPH1 SBDS ZFAND1 NALF1 PUM2 UPK3BL1 DST NOTCH2 SPTAN1 WDPCP CDC27 DCLK1 IQCE ARL2BP MSRA RFX3 ZNF721 DYRK1A PITPNB RPE SARS2 GTF2I DNAJA2 SDHAF4 STEAP2 AP3S2 OXR1 PLCL2 PCMT1 FAM13B DPYSL2 POGZ PCDHA8 CIAO2B GALNT13 SYT13 RCN1 CSPG5 NPIPB11 PAK2 DDA1 SH3D19 FYN PCDH9 TUNAR TNRC6A HERC2 MLLT1 CCNT1 TRIM69 SCN2B THBS2 ASH1L RPRD1A TIMM10B STRADB ZNF154 XPO1 ATL1 FBXO41 NMT1 RBMS1 TIMM23 FOXN2 NFAT5 SLC25A27 NREP FTO ZNF714 MINK1 SHPRH PYGB SYT11 ASTN1 TUBGCP4 AMER2 SYT15 RPL36AL MTX1 ASPA BRD3OS GON4L RNF144A CADM1 LYRM2 GAREM1 JCAD POC1B KCNA1 GUCY1B1 YAF2 HCN2 DGKE SLC22A23 NDRG1 RIMS1 SUN1 ZNF626 ZNG1F INIP GJA1 NRG1 SRGAP2B TMEM120B CDK13 KIF27 DNAJC25-GNG10 CNTNAP2 AKT2 KCNAB2 SMC3 RHOBTB2 ZNF611 RAPGEF4 COX20 SPECC1 LETM1 AARS1 OCIAD1 AP2A2 AHNAK GLO1 SZT2 TRAPPC9 AHNAK2 MERTK ECPAS SLC7A5 CEBPZ PCYT2 GAS6 MARK3 EIF2AK2 ATP11B ANXA7 RBM7 MRPS2 ARAP2 EEF1AKMT2 FRY PRKCA CAMKK2 CDH22 ZNF394 ZNF600 LIPA AKAP11 GLYR1 CCDC124 DENR AP2B1 GM2A RASA4 IPMK RPL27 PANK3 BLOC1S6 NBR1 TENT2 FSD1 NEDD4 ZCCHC14 CARD8 CAMK4 ATG16L1 PTPRJ RAB3A DHDDS PPP1R10 ANKRD65 UXS1 CLPTM1 ICMT ZNF717 TDG NKTR DPY19L2 USP45 STMN3 MPHOSPH6 RBBP4 ATG4B CMIP SAV1 RNPC3 TPI1 MFSD11 SLC6A1 RELN CTBP2 KLF6 TRANK1 ACADSB MT2A KLHL24 CNTN1 UBAP1L SIRT7 ZNG1A SC5D FNIP2 RBSN MRTFB RAP1GAP TMEM130 NRXN1 FGF14 ARL17B STAT1 LARP4B SDHC ANKLE2 EIF4A2 SCN2A ZNF595 HIPK2 PIH1D1 INKA2 MYSM1 ZNF780B SIRT2 CHPF
Column: NIHMS1534152-supplement-4.xlsx-ASE_HGNC-ver
Caption: strong concordance in common ASE genes between regions in our data (Fig. 2a and **Supplementary Table 2**)

Genes (154): ARNT2 MCPH1 CNTNAP2 DISC1 IL1RAPL1 ATP10A NBEA PER1 ADSL HRAS CTNNA3 FHIT RELN ITGB3 CACNA1H SLC4A10 GLO1 GALNT13 ST7 CADM1 AUTS2 NRP2 DPP10 NLGN3 C4B ALDH5A1 STK39 ASMT LRRC1 ABAT ADORA2A SHANK2 MET NTRK1 DLX6 ANKRD11 SLC9A9 NRCAM DLGAP2 ESR2 CDH10 GSTM1 VASH1 SLC6A4 PITX1 ADRB2 MBD4 NTRK3 LZTS2 CADPS2 CACNA1F ADA PCDH9 RPL10 SLC6A8 SHANK3 DMD SYT17 UBE3A ESRRB DMPK HS3ST5 DLX2 PIK3CG MTF1 MBD3 GRIN2A MARK1 MDGA2 RBFOX1 DPYD HOXA1 UBE2H RHOXF1 SCN2A CIMAP1D EIF4E TSPOAP1 HTR3C PTCHD1 CDH22 NF1 APBA2 LAMB1 INPP1 EN2 GABRB3 TSC2 PLN DPP6 AGTR2 DIPK2A AR SLC9A6 RAI1 REEP3 PCDH10 DRD3 GRIK2 FEZF2 FBXO40 DHCR7 PTGS2 PON1 CYP11B1 SLC25A12 SEMA5A TDO2 TSC1 ARX NTNG1 HTR1B AGAP1 ASTN2 NRXN1 RAB39B FOXP2 CNTN4 MECP2 LRFN5 OR1C1 GABRA4 RAPGEF4 HSD11B1 HTR3A CDKL5 CACNA1C FBXO33 HLA-A KIAA1586 CA6 RIMS3 FABP5 SLC1A1 SCN1A KCNMA1 NSMCE3 AHI1 GPX1 CDH9 NLGN4X FRK NLGN1 NLGN4Y SEZ6L2 PRKN FMR1 MYO16 OXTR NPAS2 MAOA MBD1 SDC2 RPS6KA2
Column: NIHMS1534152-supplement-7.xlsx-Gene_list-SFARI
Caption: selected genes from category 1, 2, and 3 corresponding to gene scoring criteria (https://gene.sfari.org/autdb/GS_Home.do); **Supplementary Table 6**

Genes (1383): ACTN2 SNX1 SEC14L2 CDK5 CORO1C UQCRC1 CHCHD3 STIP1 KARS1 MARK2 RAB6B PDCD6IP VAT1 UBE2N BTBD17 ROCK2 SSBP1 AGAP3 KIAA1549 AQP4 SH3GLB2 HSPB8 NEBL GPRIN1 AKR1C1 HSDL2 PYCR3 CIT ATP6V1G2 MAP4 AKR7A2 ABCD1 NME3 DNM2 TPM4 KGD4 PRKCG ATP6V1G1 ERC1 PKP4 MTCH1 AK5 MPP2 DMXL2 DCX MYO1D PHB1 CNTN2 MAP2K2 FARP1 INF2 CAMK2D PLCB4 ARHGAP1 CHMP1A TRAPPC9 C2orf72 EDARADD TUBB2A HSPA4 ALDH1L1 SLC25A11 MYO1C SLC25A12 PCCA ABLIM2 FMNL3 DNAJC13 ADGRL1 ATP2B3 CALM2 DDAH1 BCAS1 PSD NUMBL HSPA9 SKIC2 STX1A RAB5A SLC25A18 TJP1 SLC4A4 PDHA1 FAAH KIF2A CORO2B CFL1 AK3 DYNLRB2 RAB3GAP2 NDUFS6 MFF STRN4 TOMM34 ABLIM1 KANK2 NDUFA13 MDH1 AUH CSE1L NPEPPS ATP1A1 COQ10B GNB5 PTPRD PPIA FKBP4 SLC8A2 PPFIA1 OLFM1 RPS3 RPS13 RPS19 SACM1L ANK3 RAB10 BSN EPRS1 GABBR2 CSNK1D VPS35 TXNL1 ERBIN ADGRB1 CYB5R1 LRRC40 SAMM50 DNM3 PRAF2 CSNK2A2 ANXA5 VCP SPTBN1 CAPN5 VIM GABBR1 DYNC1I1 LIN7C SDCBP NFASC TOMM70 HARS2 PRDX2 MYH9 LRRC7 TCP11L1 NDUFV2 PRPS1 SHANK1 HOOK3 MAG C3 C1QBP APPL2 CNDP2 MTDH DLG4 ENO3 CPT1A CORO1A CLASP1 GNA14 SCIN GABRA4 PPP2R5D JUP RAB8B TLN2 CA2 GDAP1 GNAO1 RTN3 SLC12A5 ARHGAP26 STX4 CRIP2 CKAP5 KCTD12 EHD3 HPCA DNAJA2 SIRPA WFS1 YWHAQ SNPH TBK1 WASHC4 KCTD8 CBR1 WDR1 SNTB2 HNRNPK KIF21A PI4KA FKBP8 PPP1R12A TUBA1B CAPZA2 GNB2 NCKIPSD CLTB PLP1 ALDOC FN3K KBTBD11 LANCL2 ACTN1 SIPA1L1 SGCD UBE3C NME1 SCCPDH SORBS2 STRAP PDHX HADH FLOT1 IGSF8 FGF2 IMPA1 MVP GRIA1 CA4 SLC25A22 CBR3 CTNND2 ATP6V1B2 LYN CSNK1E PDXP BLVRB ATP13A1 HSPA4L TMOD2 SEC24C GPSM1 HSPA1L ARPC3 SLC4A1 HSP90AB1 NCDN DDX6 CYRIA DLGAP3 VPS8 DLST AP3B1 ALDOA ATP12A MSN MAPK3 GDI2 HSPA6 NEFL PLCG1 SLC27A4 DGKB GSTM3 DPYSL3 TIMM50 TBCD HGS NDRG1 PLEKHA5 DARS1 EXOC5 DBN1 PSMD11 COX4I1 CCT2 PLD3 RAB3A DSP TMOD1 AP3S2 DCTN2 RAB3C PACSIN2 FLNA CORO1B TCP1 MAP1B PGAM5 ERLIN2 CCT4 UQCRB MYL6B NHERF2 CAP2 ACOT8 WASHC5 UQCRC2 RPS27 EPPK1 CAPZB ALDH3A2 ABLIM3 FKBP1B RPL4 MAP6 MAOA ACO2 PLEKHA6 PFKM SH3GL2 SV2A TPM3 RASAL1 ATAD1 CSNK2A1 CCNY HSD17B4 ARPC4 HCK PTPN23 RAB18 NDUFS7 ROCK1 AHNAK GPX4 GNA11 MPP7 PGK1 STXBP1 NEGR1 LIMA1 VCL CCDC22 NDUFA10 ANKS1B RAP1GDS1 NCALD GDI1 AKAP12 PRKDC FLOT2 ATP6V0A1 EPB41L3 PGAM1 RARS1 GGA3 ABI1 EXOC7 PTK2B AHCYL1 BAIAP2 CRKL ACSL6 RPL13 SLC25A6 WASF3 RIN1 EPB41L1 PRODH OLA1 PLCD3 TOLLIP GNG12 LMTK2 ACTR1A RAB4B FAM171A1 SYN3 SNX5 ATP6V1C1 RPS25 PHACTR1 RPH3A GOT1 CD9 PRKACB MOG OPCML RPS3A CNTN1 APOE PARP1 RPL8 AARS1 COX7A2L PTK2 NDUFA5 LIN7B UNC13A SNX9 TPPP BCAN MTCH2 FH NDUFA12 MRAS SCRIB QDPR PMVK NRAS AHSA1 ABCD3 CA1 SND1 PHYHIP UQCRFS1 CNTNAP1 GPC1 OPA1 COX6C VCPIP1 L1CAM ACAT1 RPL3 PFKL USP9X AP2B1 FGB TNR RPL14 TRIM3 CASKIN1 ACAA1 TUBB3 ACTB SPIRE1 LGI1 DLAT AGAP2 SLC2A1 NDUFS3 GOLGB1 ARHGEF7 PGD OGT GOLGA7B RELCH STX7 HADHB LIPE PTPRZ1 SCD5 GRIN2A CYBRD1 ATP6V1D NDUFA7 RPL7 ALDH16A1 WDR47 GLG1 GNAZ SACS CKB DYNC1H1 CLIP2 USP14 ROGDI ATP5MK ABCF3 STX1B PPP1CB PRKAR2A LINGO1 RAB7A MPO ANK1 KIAA0408 PEA15 SLC25A46 ATP5MF CC2D1A BRSK1 HIP1 HSPB1 BASP1 PPFIA2 SNX27 HSPA12A PPIL1 NIPSNAP2 TAGLN2 SNX12 UGP2 PTPN11 DLGAP1 LY6H PLXNA4 VSNL1 RUFY3 SYNE1 TMEM126A RPLP0 LMNB2 CYRIB DPYSL2 SH3GL1 KIF5C HNRNPM AASDHPPT TPI1 SRI YWHAB SCRN1 CNTNAP2 GLIPR2 RPN1 COX5B ELMO2 BIN1 PIN1 CDH10 CACNB1 TJP2 UBA1 UBE2V2 SYNGAP1 RAP1GAP NEFM LRSAM1 ACYP2 TPM1 DCTN4 MTHFD1L PPFIA4 MAP6D1 MAOB NDUFB9 IRGQ KIF2B VDAC1 EEF2 CHL1 ATP6V0D1 PPP3CB ATP5ME ARHGAP23 UPF1 SNX2 SH3GL3 SNX6 MYO1B WASF1 HADHA STUM DECR1 NCAM2 MINK1 YWHAG SNAP91 FRYL RFTN1 NINJ2 ACTR3 PREX1 LRRC57 NCKAP1 LRRC59 KIF2C TUBB2B ATP4A ATP2B4 AGAP1 MYL6 RPL12 CDC42EP4 AP3B2 FARSB CLU PPFIA3 FKBP15 ANXA2 GSTO1 PCBP2 VPS18 ATIC DBNL KPNA1 PLCB1 CKAP4 PABPC4 RAP1A NDUFS1 ARFGEF2 CACNB4 NNT TRIO ATP1A2 PSMD2 FABP3 PAICS APC DOCK2 GRHPR CLASP2 CAMK2G CHCHD6 VAMP3 LMTK3 ATP5F1B FAM241B TBCB SYN1 DOCK9 UBXN6 EIF3C ADD1 FSD1 EXOC3 AK1 ARF3 RGS7 CALCOCO1 PRDX1 GPD2 ADAM22 CACNA2D1 EFR3A CACNB3 RDX PHGDH ANK2 SUCLG1 EIF4A2 C1QC PSD3 NDUFB7 GRIA2 MAPRE1 GABARAPL2 G6PD OXR1 POR SYNPO CRMP1 WASF2 ITSN2 EIF2S1 WDR37 ERC2 PC PCLO RAB6A ATP5PB RAB21 LRRC47 MYO1F MCCC2 KCNAB2 HAPLN2 DAAM1 PRKCA PEBP1 MPRIP DOCK5 SAR1A SLC25A1 DDX17 CTNNA2 DNAJA3 HAPLN1 ANKFY1 DMWD GNB1 PLXNA3 SLC25A13 PCMT1 SFXN5 CST3 DOCK1 LCP1 TNC ENO2 DPM1 PLLP LRPPRC PSMC1 ARFGAP2 ACACA DOCK10 PDE2A PRPH RPS15A VPS4A FXR2 ATP5PO COG3 PSMB6 VDAC3 DLGAP4 IQGAP1 SPTB SPTAN1 PURB LDHA DYNC1LI2 ANKRD24 DAAM2 NAP1L4 DNM1 RPS5 SYT7 INA RAB1A DNAJC19 MAGI2 GNL1 TOMM20 STX12 SNX3 ABR ELFN2 ARHGDIA NAPG DNM1L TAOK2 CRAT CSRP1 SUCLA2 ATP6V1E1 CCT3 COPA AIFM3 SRGAP3 IQSEC2 ARRB1 RPL7A TSG101 NSF EIF4G1 GPX1 EEF1A2 CTNND1 GAP43 NDRG2 AP3D1 EXOC1 HACD3 UCHL1 FMN2 CAMK2A NRN1 RHOA HSPA8 NLGN2 HK1 ATP5F1D DLD SNTA1 RPL30 VPS52 ACSL4 HSPA1A PBXIP1 CAP1 YWHAE GK TKT MAPK1 AHCY RPS11 RTN1 RPS8 AMPD2 CLTC GNAI1 ALDH2 CLIP3 TSC22D4 ACP1 PGM2L1 ATP6V1H MYH11 ACTR1B MYCBP2 ATP2B1 SLC25A3 ATP1B2 VTA1 TBC1D24 KLC1 SYNGR3 KIAA1217 ARF1 PCBP1 KIF1A SHMT2 ARPC2 PRKCB HSPA2 RAC1 ENO1 NRXN1 DPYSL4 AGPAT5 TWF1 BSG NPTX1 COXFA4 EXOC4 VPS11 GRIN2D RYR2 DNAJB2 CCT5 CAMKK1 SLC1A3 VAC14 GRIA4 PAK1 PPID NDUFB4 MADD ATP1A4 DCAKD IQSEC1 UBR4 GRIA3 FTH1 TTC7B FGG PABPC1 GAK SH3PXD2A RPS18 CADPS GNA13 RIMS1 CRYAB SLC27A1 RAB11B EEF1D RTN4 ATP1A3 DTNA SPECC1 PARK7 GNG2 HNRNPA1 HDLBP ACOT7 PLXNA2 NRXN3 REPS2 STOM PALM2AKAP2 CCDC124 SFXN1 IQSEC3 CDKL5 PDIA3 IGSF21 CAMKK2 EPB41L2 MAPT LSAMP SRPRA GNAI3 TBC1D17 FYN XPO1 ARHGAP21 DNAJA1 GJA1 PRKCE ACKR1 ABCB8 PPP3CA LAP3 CAMKV PCDH1 EIF2AK2 AP2M1 AGK MAPRE2 GRIN1 MTX1 DLG2 EEA1 GLUD1 AP1G1 RPL24 PITPNA FIS1 CD59 TRAPPC3 MAP1LC3A GRM5 GOT2 FAM81A STXBP3 PDK3 RPL38 KIF5B TUFM UBC ALDH6A1 TUBA1A SLC12A2 VAMP2 NPTN IPO5 DDX1 DOCK4 GLUL SHANK3 ATXN10 MYO5A RAP2C GLS STOML2 BCKDK LMO7 SNTB1 MTHFD1 CACYBP HSD17B12 CCDC93 LASP1 RRBP1 SHTN1 SRPRB TSC2 ATP2A1 DYNC1I2 DNAJC6 SBF2 PRR7 ACTN4 PHLDB1 LANCL1 GNG7 TALDO1 EFHD2 CAPZA1 NRCAM VPS33A PLEKHA1 TLN1 CNP GABRA1 SEC13 RAPGEF4 LLGL1 FASN SLC25A4 PKN1 GSTP1 VPS53 COX6B1 NOMO1 MAPK8IP3 ATP5F1A HTT CTNNA1 RIC8A PDHB PHB2 PDE8A AIP GSTK1 STUB1 VPS29 PTPRS CCT8 STXBP5 B3GAT3 PLCD1 RIMBP2 SYT5 CACNA2D2 DNAJC11 RTN4RL2 IDH2 ADD3 FBXO41 YARS1 AP2S1 ALDH5A1 RHOG COASY UBE4A ETFB CALM3 CTBP1 SYNM LDHB NCAN MBP TOM1L2 PACS1 FABP7 CDH2 FAM107A ERLIN1 RAB11FIP5 RAB3GAP1 SRC EXOC6B GIT1 KCNQ2 SYNJ1 HSPH1 CYTH3 SNAP25 AAK1 PLPBP CDH13 CISD1 DECR2 CORO2A ABI2 ALDH4A1 SLC3A2 CDC42 HOMER1 KIF3A FLII GRIN2B MAP7D1 NSFL1C DYNLL2 EPS15L1 CYLD SHANK2 TFAM NDUFB8 RPN2 ARCN1 RASGRF2 NIPSNAP1 EPHA4 REEP5 ATP8A1 ITSN1 FBXO2 YES1 CYTH2 UBE2M RAPGEF2 DDX3X BCR SYP ARHGEF2 APOL2 PFKP ACSL3 CMPK1 PPP1R9A FARSA LYNX1 EPX DDRGK1 AFG3L2 HSP90B1 GSK3B CEND1 CDC42BPA SGIP1 FSCN1 CDH4 CRYM VDAC2 MACROD1 ATP8A2 RPL35 AP1S1 CRYZ LRRC8A DES TPP1 SLC1A2 HSDL1 USO1 DLG1 PYGB NDUFV1 DNAJB1 CYCS ACTR2 FMNL2 SPTBN4 ATP5PD ANXA11 EPB42 ADAM23 TAOK1 NDUFB6 RAB5B PLXNA1 TAGLN3 WDR7 ATP2A2 EHD4 SESTD1 TRAP1 PPP2R1A AKR1A1 DAB2IP UBL4A ICAM5 MYO6 SYT1 SLK VARS1 BAG3 MACF1 TOMM40L PALM YWHAZ RPL23A YWHAH VPS39 STK38L SBF1 RPL18A DNAJB4 PRKAR1A GLOD4 PRDX6 PRMT5 HIGD1A GNAS ALDH7A1 PRKAR2B SLC25A31 AMPH WDR48 PNKD PACSIN1 NT5E DUSP3 NAPA RHOB LIN7A GNPAT GNG3 CAPN1 EXOC8 HSPA5 DCTN3 OGDHL RAB13 DYNC1LI1 CHMP4B NDUFB10 CYFIP2 RAB35 PSMD14 IMMT NDUFA2 DPP6 RANGAP1 SEC23A TARS3 RPS17 PIP4K2A RPL36 ATL2 TUBA4A NAPB HSPA1B AP2A1 AFDN BAG5 PPP1CA RHOT2 CRTAC1 OXCT1 SEC22B DIP2B EHD1 ATP1B1 OGDH AP3S1 CFL2 KLC2 VPS16 TRIM2 RPL10A CAD XPO7 RPL6 CLTA PPP1CC CAPG GAPVD1 DNAJB6 EPB41 DOCK3 RPL9 CAMK2B PRDX5 NDUFS2 DYNLRB1 GFAP GNB4 EZR EXOC2 PFN1 CDK5RAP3 GNAI2 MYH10 DYNLL1 COX5A ACLY DAD1 WDR91 SRPK2 CCT7 SFN PPIB ANXA6 SFXN3 IDH3A CTNNB1 VCAN ATP5MG PADI2 RAB15 SYNCRIP ARF5 KIAA0513 PDXK MYH14 ENPP6 LGALS8 CAND1 GPR158 GPRC5B ADGRL3 SPTBN2 VGF EVL MPP1 GSTM2 NEO1 VAPA CCT6A RALA PDE1A RBX1 STAT1 APOD DCLK1 VAPB DST RPL13A STK32C HMOX2 ACTN3 STK39 NPM1 NCKAP1L MAPRE3 HIBCH SCFD1 LIMCH1 ATP2B2 PURA NEFH CCT6B CASK PEX11B DGLUCY EEF1G GAS7 WNK1 ACBD5 DHX30 KPNB1 GIPC1 MAP2K1 PDPK1 DLGAP2 CCDC127 SEC31A VPS45 HECW2 CDC42BPB LETM1 AP1B1 RHOT1 DCTN1 EFR3B SLC25A5 HIP1R MDH2 WASL MARK1 RAB14 CPNE5 PIP4K2B SGSM1 HECW1 KIF5A RAB5C GAPDH ATP5F1C NDUFA9 HSPD1 SLC17A7 SKIC3 AKR1C2 NCAM1 PDIA6 ATP6V1A EXOC6 APPL1 GRM2 IARS1 GPI MAP2 TNPO1 RPS14 C1orf198 LRP1 BEGAIN CKMT1B MYO1E RASAL2 RAPH1 CMC1 LONP1 APOOL SORBS1 USP5 GUK1 ATAD3A HOMER2 GRK2 GSN SIRT2 PTPRF CS DIRAS2 MFN2 MARCKSL1 SNX4 DCLK2 AP2A2 GDAP1L1 AQP1 KTN1 CALM1 PPP1R7 RPS16 DBT IPO7 KIF20B OMG RAB1B AGL FMNL1 DLG3 CYFIP1 CPNE6 PNPLA6 AP3M2 MAP1A ATL1 FDPS USP15 DSTN ADD2 GNAQ NUDCD2 AP1M1 PPP1R9B ANXA7 KRAS PIP5K1C MYO18A PLPP3 DDOST HSP90AA1 EEF1A1 ATP6V1E2 KCTD16 TACC1 WIPF2 KALRN ANXA1 GPHN PYGM NT5C1B CAND2 SYN2 PRKRA
Column: NIHMS1534152-supplement-7.xlsx-Gene_list-PSD
Caption: selected genes from category 1, 2, and 3 corresponding to gene scoring criteria (https://gene.sfari.org/autdb/GS_Home.do); **Supplementary Table 6**

Paper: PMC6750256 (part 9 of 11)
